Gene lists read by software from the paper's tables and supplementary files (Rummagene). Names were converted to human gene symbols, whatever the organism studied; row order is not kept.

Genes (13): BBS9, C12orf57, C2, C3, C4A, C5, C6, C7, C9, NUCLEOLIN, PLAC8, SUPT20H, TBL1XR1
Column: 40064_2016_Article_3393.nxml--Attributes; 40064_2016_3393_MOESM1_ESM.docx-0-Attributes
Caption: The rotated component matrix is shown in Table **5**  Rotated component matrix1C4C9C20C23C3C10C16C18C5C11C12C8C22C24C1C15C19C7C13C21C2C6C14C17

Paper: PMC5063835
